Paper: PMC10663538
Source: Rummagene, which extracts columns of genes from supplementary tables. Genes are given as human symbols even where the study used another organism, and not in the table's order.

Column: 41598_2023_Article_47553.nxml--Down-regulated_DEGs_overlapping_with_EH_45
Caption: isolated genes from PPI (protein–protein interaction) -network, were clustered into two functional clusters (Fig. **1**)  Down-regulated DEGs overlapping with potential targets of the EH-CS combination, identified from subcutaneous adipose tissue originating from morbidly obese patientsGenesACTA1ADH1AADH1BADH1CADRB1ADRB2ARBCL2CATCD36CITED1ENPEPESR1LPLMAOAMAOBMAPK10NR3C1PDE3APDX1PLA2G1BPPARAPPARGPRKACAPTENRXRARXRGSLC6A3SP1
Genes (45): ABAT ADCY2 ADIPOQ ADRA2B ADSS1 AGXT ALDH2 ALPI APOB ATF2 BIRC5 C5 CHRM4 CHRNA2 CYP1A2 CYP2D6 CYP2E1 DCAF5 EGFR ELANE ELK1 ESR2 F7 FASN GFAP GPHN GPT INSR IVL MAPK8 MAPK8IP2 NKX3-1 NPEPPS NR1I2 OPRD1 PKIA PLA2G2E PRDX5 PRKCZ PTGER3 SLC2A4 SLC6A4 TPI1 VEGFA XDH

Column: 41598_2023_Article_47553.nxml--Unnamed_3
Genes (29): ACTA1 ADH1A ADH1B ADH1C ADRB1 ADRB2 AR BCL2 CAT CD36 CITED1 ENPEP ESR1 LPL MAOA MAOB MAPK10 NR3C1 PDE3A PDX1 PLA2G1B PPARA PPARG PRKACA PTEN RXRA RXRG SLC6A3 SP1
